Paper: PMC3953127
Source: Rummagene, which extracts columns of genes from supplementary tables. Genes are given as human symbols even where the study used another organism, and not in the table's order.

Column: pone.0091000.pdf-1-Unnamed_1
Genes (6): RAN, RANBP1, RCC1, TPX2, XPO7, XPOT

Column: pone.0091000.s005.docx-0-Biomarkers
Caption: derived and compared by the log-rank test for HG cases only (Figure 3, Tables S2–**S3**)  Kaplan-Meier analysis of RAN network in HG serous EOC.(DOCX)  Click here for additional data file
Genes (5): RAN, RANBP1, RCC1, TPX2, XPOT
